Gene lists read by software from the paper's tables and supplementary files (Rummagene). Names were converted to human gene symbols, whatever the organism studied; row order is not kept.

Genes (10): CYP17A1, ESYT3, FAM117A, GNG7, GNMT, INPP5J, MYLIP, PLEKHB1, SLC25A42, SLC47A1
Column: 3945446.f1.docx-0-TCGA_Name; 3945446.f1.docx-0-Updated_Name
Caption: Supplemental Figure 1: expression of FAM117A among different types of cancers. Supplemental Table 1: list of whole transcriptome screens of survival-related genes. Supplemental Table 2: correlation between FAM117A expression and clinical features of lung cancer patients  Click here for additional data file

Paper: PMC8913056
